Paper: PMC8543238
Gene lists read by software from the paper's tables and supplementary files (Rummagene). Names were converted to human gene symbols, whatever the organism studied; row order is not kept.

Column: etm-22-06-10865.nxml--Primer
Caption: at 72˚C for 5 min. The sequences of the RT-qPCR primers were listed in **Table I**  Sequences of primers used for reverse transcription-quantitative PCRSIRT1miR-506-3pSREBP1FASNSCD1ACC1U6GAPDH
Genes (5): GAPDH, SREBF1, SCD, SIRT1, FASN
